Paper: PMC10695499
Source: Rummagene, which extracts columns of genes from supplementary tables. Genes are given as human symbols even where the study used another organism, and not in the table's order.

Column: medi-102-e36414.nxml--Gene
Caption: Scan to search for related miRNAs, improving our understanding of gene expression regulation (Table **1**)  A summary of miRNAs that regulate hub genesSRFCTSKMYLKVCANMEF2CCALD1
Genes (6): MYLK, MEF2C, SRF, CTSK, CALD1, VCAN
